Paper: PMC6513812
Source: Rummagene, which extracts columns of genes from supplementary tables. Genes are given as human symbols even where the study used another organism, and not in the table's order.

Column: 12250_2018_55_MOESM1_ESM.xlsx-Sheet1-hsa-miR-135a_putative_targets
Caption: Supplementary Table S1 HCV host dependencies cross miR-135a targets (XLSX 47 kb)
Genes (33): AKAP19 APC2 ARHGEF7 CCPG1 CLSTN1 COL26A1 CXCL12 DDX3X DDX6 G3BP1 HIPK3 HNRNPA1 KCTD14 LDLR MAP4 MTURN MYD88 NPAT PATL1 PELI1 PPIA PPTC7 RGPD5 RIPK2 ROCK2 SMAD5 SMURF2 TBC1D20 TFAP2A TGFBR1 TMEM135 USP42 WDR43
